Source: Rummagene, which extracts columns of genes from supplementary tables. Genes are given as human symbols even where the study used another organism, and not in the table's order.

Genes (6): UBE2L6 UBE2I BIRC6 UBE2U UBE2F UBE2M
Column: mmc1.docx-0-Potential_UBE2

Genes (30): UBE2O UBE2D2 UBE2Z UBE2R2 UBE2V2 UBA1 UBE2V1 UBE2J1 UBE2D4 CDC34 UBE2N UBE2T UBE2D3 UBE2A UBE2B UBE2Q1 UBE2Q2 UBE2E1 UBE2J2 UBE2E3 UBE2C UBE2L3 UBE2K UBE2W UBE2D1 UBE2H UBE2E2 UBE2G2 UBE2S UBE2G1
Column: mmc1.docx-2-Protein_name

Paper: PMC10818185
